Source: Rummagene, which extracts columns of genes from supplementary tables. Genes are given as human symbols even where the study used another organism, and not in the table's order.

Genes (8): MPG, GLS, GLYAT, CAT, SERPINA1, GAA, TSHZ1, TAT
Column: 1471-2164-10-107.nxml--codon_2
Caption: genomes (74.6 +/- 4.0%). The high AT-content is reflected in the codon usage (Table **3**)  Relative synonymous codon usage (RSCU) and number of codons per 1000 codons (NC1000) in the protein coding genes of the mitochondrial genome of D. pteronyssinusTACTATCACCATCAACAGAACAATAAAAAGGACGATGAAGAG

Paper: PMC2680895
